Gene lists read by software from the paper's tables and supplementary files (Rummagene). Names were converted to human gene symbols, whatever the organism studied; row order is not kept.

Genes (13): BCL6, CD4, CD68, CD8A, CR2, CXCL13, CXCR5, GATA3, ICOS, MME, PAX5, TBX21, TNFRSF8
Column: fimmu-11-607626.nxml--Antibody; fimmu-11-607626.nxml--Antibodies
Caption: Tfh phenotypic signatures in lymph nodes from three AITL individuals with different mutational status (**Table 5**)  Demographic data, tissue information as well as the mutational status of the three AITL LNs used are shownGendre/AgeLymph NodeRHOATET2DNMT3AIDH2

Paper: PMC7901994
